Source: Rummagene, which extracts columns of genes from supplementary tables. Genes are given as human symbols even where the study used another organism, and not in the table's order.

Genes (1172): PSMB5, BASP1, PDLIM7, STX4, GART, EIF5B, ANXA3, CNOT12, LSR, PPP2R2A, LETM1, LMNB1, EDF1, MDH2, HSD17B12, PYGL, APOL2, ADRM1, DDI2, DDX3X, ECPAS, ADH5, VARS1, UPF1, RPS26, CRYBG2, SEC61A1, BAG3, VDAC3, ITGB1, GSN, RPS14, ERP44, FLG, EIF3G, MYO1B, SLC7A5, TUBA4A, PSMB7, HSP90B1, EMD, CBR1, H2AZ1, VCL, TMED10, DAAM1, VAPB, SRSF2, SDHB, EPRS1, RPS19, FABP5, SFPQ, SLC44A2, ELAVL1, IL18, ATP2A1, STT3A, CAPNS1, PSMD4, ACADVL, SNRNP70, RPS7, LOC102724594, SLK, EIF4E, BCAP31, AIFM1, SEC16A, AP2A1, EHD2, RSL1D1, KARS1, GOT1, ACACA, SRSF3, PGK1, HSD17B10, DSTN, ACLY, MX1, ZC3HAV1, RPL26, TJP1, THRAP3, RPLP2, SEC23A, KLK7, PSMD14, NAGK, RNPEP, H1-4, SDHA, EIF4H, ANXA2, H1-5, PCMT1, C1QBP, RPS24, RPL11, AHNAK, DCTN2, USO1, MYH14, MAP2K1, SVIL, RPL23, CAPN2, HSPB1, CALU, HNRNPM, TOM1, IGF2BP2, APRT, ASS1, STMN1, CSNK1D, CAST, DST, SAR1A, ARPC1B, UBE2M, AKR1A1, CCT5, SH3GLB2, CKAP4, ANXA1, RPL31, GPD2, HNRNPC, RPL10A, GSDME, PTGFRN, EEF1D, YES1, JUP, CSTB, CNN2, PRKCD, STIM1, MACF1, ALB, UACA, ENO1, PLIN3, EIF3A, RPL7A, HNRNPA2B1, FERMT1, IPO7, CNBP, NT5C2, CAPRIN1, MARCKSL1, KRT15, CTTN, MICALL1, DNAJC5, IPO5, ASNS, NARS1, ACSL1, GLOD4, PA2G4, CSE1L, VPS35, KIF5B, RCN1, KRT23, AK1, SF3B2, KRT5, SPRR2D, VIM, RANGAP1, C1orf116, RBMX, MARK2, CARS1, SRI, PGD, LNPEP, RPS21, PDIA4, TUFM, EIF3L, COPG1, ILF2, HNRNPL, NSDHL, ZYX, MATR3, HNRNPF, BTF3, DUOX1, ATP1A1, CPNE3, PXN, HMGB1, RABGAP1, TNS4, RUVBL1, PDLIM4, RPSA, STXBP5, CHMP1B, KRT28, RPL36, SUCLG1, OPTN, SHMT2, EIF3CL, DSC2, PC, ATP6V1A, DAZAP1, ANXA9, GSPT1, SEPTIN2, ARCN1, SPTBN1, PSMA3, PLSCR1, PLXNB2, S100A9, CD63, SERPINB1, COPB1, RAB10, HIP1R, SEPTIN9, EHD3, S100A14, JPT2, DHX15, ESYT1, SCEL, IST1, ATAD3A, HFE, RPS23, AK2, MYO6, EIF6, RAN, NOMO2, ACO2, HMGCS1, DDX21, ALDH1A3, SRRT, VPS4B, PTBP1, SLC25A5, SUGT1, SSB, AHCY, SRP72, SLC16A1, GBP6, ALDH9A1, MAOA, CSRP1, PROM2, CCT6A, ACSL3, MYO1C, CHORDC1, DDX17, SH3GLB1, UPP1, RPS18, TYMP, PDAP1, KRAS, CASP14, SFN, MX2, RPS3, GSK3B, RASA1, DBNL, ALOX15B, SET, SNRPA1, EML2, GSTO1, UBE2L3, COPA, TBCB, RAP1A, ETFB, STX12, RPN1, PSMD12, OXCT1, PTK2, SERPINB13, YWHAH, LYPD3, RPS28, PDHB, RACK1, EWSR1, RPS8, TOM1L2, PGM1, PPA1, GNAQ, SLC1A5, RAB7A, FSCN1, CAPZB, YAP1, EFHD2, SEC24B, OXSR1, ANXA5, RPL10, YWHAZ, EPHA2, ITGA3, SPATS2L, VCP, CLTB, ACTR2, H4C1, MSN, RPS4X, IARS2, U2AF2, SARNP, ESYT2, WDR44, PSMD3, LAMA3, EIF4G1, RAB21, IL1RN, KRT7, PSMD1, GRHPR, FAM3C, KRT80, IARS1, RBM14, CALD1, PPP1R12A, EIF3I, NPM1, RRAS, RPS10-NUDT3, ATP5F1A, PYGB, RAB2A, GLUD1, GPI, CCT2, HSPA4, RPL18A, ETHE1, ASCC3, TPP2, TFG, CAPN1, EIF3B, PRDX1, NDRG1, PGAM1, SYPL1, NOP58, DNM2, CORO1B, STOM, IGF2BP3, HADH, MCTS1, HNRNPH3, DLD, HADHA, IMPDH1, TARS1, SGTA, SEC23IP, GNAS, KPNB1, PRDX6, RARS1, SLC2A1, EIF5, BSG, TRIM28, ACTR3, LUC7L2, CKB, FDXR, TRAP1, GSR, PDCD5, STIP1, POF1B, RHOA, SYNCRIP, CDCP1, SKP1, PEA15, ACOT13, PHLDB2, MYH10, HSPA9, PDCD4, SLC25A3, XRCC5, NDUFS1, S100A8, NCCRP1, PCBP1, PHGDH, DHCR7, ARPC3, LRRFIP1, PSMB1, CAV1, COL17A1, SERPINH1, ANKRD22, EBP, TJP2, C6orf132, ERH, EIF2S1, ANXA8L1, GANAB, MPST, SEPTIN7, HSPE1-MOB4, SNX6, MTAP, PKM, CTSB, REEP5, PHB1, ATP5PB, RPS9, MAP4, SPINK5, CLIC1, ARHGAP1, FKBP3, ME2, EHD4, TXNIP, YARS1, CAD, CPSF6, PSMA7, ARHGDIA, SCRIB, GOT2, MYO5B, A2ML1, FKBP5, CAV2, HSPA5, USP14, G6PD, UBA6, RPL27A, PHPT1, YBX3, DYNLL1, RAB11FIP1, RPL8, EIF1AX, PAICS, DSG3, HSPH1, KRT19, POR, EEA1, RPL14, ACTR1A, OLA1, PSMC5, HNRNPA0, SH3GL1, MAP7, EIF3H, NSFL1C, SPTAN1, LAP3, PDCD6IP, ATP5F1B, S100A11, PEBP1, SLC6A14, GRB2, AP1B1, KPNA3, RAB25, SRSF10, OGDHL, DYNC1LI2, HSPA8, PSMD13, PSAT1, RAB1A, FDPS, PFN1, KHSRP, NIBAN2, GNB2, CPNE1, SUMO2, MPRIP, GSTP1, PRDX3, HNRNPUL1, NPEPPS, CCDC124, SERPINB6, RANBP2, PSMC2, AHNAK2, PDLIM1, ACAT1, SERPINB2, SACK1H, RAP2B, MARCKS, COTL1, PPL, ATP6V1E1, HSD17B4, DDX1, EFL1, RPS27, FARSA, SRC, CS, TPM3, RPS6KA1, DYNC1I2, SAE1, ITGA6, QARS1, SACK1A, NAPA, SLC25A1, RPL4, HNRNPH2, P4HB, CRYBG1, HNRNPK, MAPK1, RPLP1, OSTF1, UQCRFS1, HEXB, SULT2B1, ECH1, TWF1, RPL12, DDX19A, ACAD9, PMM2, UQCRC2, CAND1, DGKA, TCP1, FLII, ABCE1, LGALSL, HINT1, FBL, PHB2, ITGB6, RPL7, IMMT, EIF3D, LIMA1, FUS, VWA5A, RRBP1, UBQLN2, PFN2, EPS8L2, TRIP6, RAB3GAP2, EGFR, PFKP, SPRR3, DCTN1, DIABLO, RPL28, TMPO, TXN, NACA, SLC44A1, HMGA1, PPP1CB, DYNC1H1, KIAA1217, ITGAV, AP2M1, NUMA1, PSMC4, SEC24C, VANGL1, COX4I1, GDI2, KRT18, LY6D, CLTC, NOLC1, UGP2, S100A13, CCT3, ACOT9, EIF3F, EIF2AK2, RELA, WASF2, ATP2B4, SCP2, TRA2B, RAB11A, GNA15, SND1, GBE1, PDHA1, CASP1, LMNA, LGALS3BP, S100A10, TPD52L2, IDH1, HDGF, MYO18A, OAS2, RAB1B, FAM162A, CD44, CDC37, C19orf33, VDAC1, PSMD6, TECR, ATP5F1C, KRT1, NSUN2, PFKL, ATL3, DNAJB1, SBDS, HNRNPD, RPLP0, RPN2, FAM120A, SNX1, TMX1, NHERF1, ALDOC, SAMD9, KRT17, TOLLIP, ALDH3A2, RUVBL2, MTCH2, RPL27, PSMA5, ZNF185, CAPZA1, EPPK1, ELOB, ATIC, STAU1, RCC2, CD82, PSMB2, LAMP1, PGAM5, TOMM70, SUB1, OAS3, ATP6V1B2, ISG15, PSMD11, UBE2K, AARS1, TSG101, YWHAG, PRDX2, AIMP1, ACTN1, CLIC3, NME1, ANXA4, AK3, ARL8B, HSP90AA1, PLCD1, DSG1, DSG2, SEC22B, COMT, YTHDF2, ATP1B3, NCKAP1, PSMB4, ETF1, CRYZ, TAGLN, PRDX5, VAMP8, KRT10, UBR4, LGALS7, TRPM4, CAP1, MACROH2A1, IDH2, FARSB, SRRM1, GLTP, LCN2, EIF5A, NEBL, TPR, IDE, CCT8, RPS16, SF3A1, PREP, LAD1, HARS1, CNDP2, DNAJA1, PSMC3, TRIM25, DLST, RAB5C, FUBP1, CKAP5, CHMP4B, PITRM1, KRT77, CES2, PPIA, RPS20, NAP1L4, EIF3E, PDIA6, PTPN11, STXBP2, EEF1A1, COPB2, IFIT1, COPS4, TES, DBN1, PEF1, PPP1R13L, PSMD2, CYFIP1, NUCLEOLIN, RAB6A, ABLIM1, HMGA2, TMEM109, SLC25A13, SSBP1, ARF4, PTPN1, MEAK7, F11R, LRPPRC, NBEAL2, CKMT1A, ARPC5, HSPA4L, GFPT1, SSH3, LARP1, CSNK1A1L, SNRPA, PPP3CA, EEF2, STRAP, PPP2R1A, PKP2, PSMC6, USP9X, IRF6, FH, APMAP, ITPR3, S100P, KRT16, PRRC2C, CARHSP1, RPL19, CSDE1, SLC3A2, ANXA7, NPTN, CNP, MGST1, GIPC1, IVL, MAP7D1, ITPRID2, RPL13, TAF15, PLS3, SERPINE1, CFL1, NUDC, TMED2, RTN4, NAA15, ETFA, UCHL3, ACTN4, HNRNPA1L2, RPS6, EVPL, S100A16, TKT, RPL23A, EIF2S3, ITGB4, SRP68, APEX1, HUWE1, GSTK1, PDLIM5, EIF2S2, RAD23B, PARK7, STAT1, CANX, DIAPH1, TAGLN2, RPL9, ERC2, XPO1, VASP, PGLS, SBSN, STAM, ALDOA, PSMD7, TMEM43, MAP2, EZR, SRSF1, DDX60, ITGA2, COX5A, PLAA, PPA2, RDX, RPL30, ERO1A, VDAC2, PGM2, CSTA, CLIP1, SNAP23, PRRC2A, WARS1, RPS15A, PRKCSH, VSNL1, CMPK1, MSLN, DDOST, CYB5R3, PSMA6, ECM1, SF3B1, RPS25, PTMA, UBE2N, TRIM29, DMKN, HNRNPU, EEF1B2, HK1, SQOR, GALK1, TMEM40, S100A6, PSMC1, HADHB, LAMB3, SPCS3, SLC25A24, USP5, PIEZO1, ABCC1, RPL34, SOD2, NDUFS3, PRKAR2A, GCN1, CHMP4A, NONO, PLD2, HDLBP, HGS, CRYAB, TOP1, TMOD3, ANK3, KRT14, ALDH7A1, HSPD1, GNG12, DSC3, PYM1, TSC22D2, LRRC47, SF1, RPL36AL, RAB3D, RPL21, VAT1, CDH1, GLG1, NOP56, EIF4B, FLNA, CORO1C, SEC14L2, ACP1, FBLIM1, FLNB, ILF3, STOML2, CRABP2, TMED5, UBA1, ATP5IF1, HNRNPA3, H1-0, SRRM2, LGALS1, TTLL12, HNRNPR, LMAN1, TP53I3, OTUB1, SPTBN2, MYBBP1A, PDXK, GM2A, HSPA1A, RPS12, KRT6B, HECTD1, PRKDC, DNAJB2, PKP1, RSU1, RANBP1, PYCARD, PPIB, CAPG, PICALM, H3-7, RPL15, RPS5, RNH1, CYC1, CTNNB1, DHX9, LARS1, KPNA6, PSMB6, PAFAH1B1, SERBP1, LTA4H, PKP3, CLINT1, NHSL3, KRT4, FLG2, HP1BP3, BAIAP2, EIF4G2, DECR1, DSP, ZDHHC5, MYL12A, KTN1, SEC23B, AKR7A2, SUCLA2, YWHAE, GNA11, LONP1, PML, SLC16A3, PCYOX1, MTHFD1, LRRC1, CALM1, DLAT, RPS3A, TUBB, ATP5F1D, LUZP1, RPL35, ST13, TACSTD2, TXNDC5, KRT12, PSMA1, SEC61B, BICD2, SUCLG2, DLG1, SDC1, PLEC, AP3D1, CAMK2D, GARS1, RPS2, TIAL1, FASN, MAPRE1, RAP1GDS1, TOMM40, LRBA, LMNB2, SNAP29, VAPA, LAMC2, BLVRB, YWHAQ, UPK3BL1, CALR, CAVIN1, ACTBL2, KRT8, TLN1, TAX1BP3, ACOT7, PPP4R1, DNM1L, RPS13, UFD1, VAMP3, TSPO, HYOU1, TGM1, ATP5PO, UQCRC1, FKBP4, MYL6, JPT1, PRMT5, PDIA3, MVP, HEBP2, KLC3, CCT7, NAMPT, KRT75, PALLD, ARHGEF1, ANXA11, CA2, LRRC59, TALDO1, KHDRBS1, TPI1, SURF4, PRXL2A, MDH1, TXNDC17, ECHS1, AFDN, KRT6A, LGALS3, ZMPSTE24, MYO1E, ERP29, RTCB, KRT78, ABI1, ACAT2, DARS1, AHSA1, PABPC3, IQGAP1, RPL32, DDX6, RPL17-C18orf32, MISP, GLRX3, TMSB4X, RPL18, PSME1, UNC45A, CTNNA2, PCK2, XRCC6, ARF6, EIF4A3, WDR1, PSMA2, CYB5R1, LPP, RPS11, G3BP1, RPL5, DPYSL2, SFXN1, GAPDH, MARS1, SEPTIN11, SEC31A, STAT3, SERPINB5, AKR1C2, PCNP, NSF, KRT24, GOLGA2, ITGA5, BZW1, SPRR1B, MYH9, RPL6, EPS8L1, CTSC, DPP3, LLGL2, SNX3, DNAJC7, CTNND1, MYOF, LDHA, LSS, PTGES3, KIAA1671, LMO7, CLIC4, PSME2, ME1, PNP, CDC42, IDH3A, EEF1G, AP1G1, RPL3, SRSF7, KRT13, MAST4, RPL24, ATXN2L, CCT4, SERPINB3, ARPC2, APEH, LASP1, FLNC, SNCG, S100A2
Column: tx3c00353_si_002.xlsx-TableS1-Unnamed_1

Genes (563): AP1B1, CKB, EMD, PA2G4, ANXA5, KRT1, CAPN1, TFG, CAD, EEF1B2, SPTBN1, AP3D1, FLNA, DNAJB2, TMSB10, SND1, GOPC, PYGB, SYNCRIP, EEF2, COL17A1, TCP1, PYGL, SLK, MICALL1, UFL1, GPRC5A, PSMD13, RHOA, UBA1, CTTN, EIF3H, TBCB, LGALS1, KHDRBS1, ATP2A2, HNRNPA2B1, COPG1, PPP1R13L, EHD2, CLIC3, SCEL, ANXA8, SBSN, PRKDC, POLR2A, CNOT12, BAIAP2, SNX3, RAB5B, NDRG1, LOC102724594, YARS1, TWF1, DLG1, RPL35, COMT, RAB8A, DIAPH1, SAR1A, ADH5, TBC1D4, IGF2BP2, RAB1A, UBXN4, MX1, NOP56, PSME2, RPS26, ZYX, CAPRIN1, FKBP3, RPS15, EIF3B, STAT1, ATIC, SF3B2, FAF2, KTN1, SPRR1B, FDPS, CNP, GALK1, SFPQ, IFIT1, EZR, PLIN3, RAB10, TACSTD2, KRT17, PCBP2, S100A6, RPS6, SRP68, ACSL3, ECPAS, C1orf116, EIF4A1, CRYAB, ENO1, SPRR3, TES, RRBP1, DNAJB1, FSCN1, HSPB1, ARF4, PPIA, ZC3H18, SERPINB5, PLS3, TUBB6, AHNAK, KRT10, EIF3A, ACTB, MYL12A, PSMC6, PSMD4, GAPDH, ANXA11, NARS1, OSTF1, RPL27, SEC22B, USP14, KARS1, RPS5, TRIM29, OAS2, GNB2, EEA1, MYL12B, SRI, HSPA1B, LIMA1, DSG3, FUS, RPL17, GIPC1, ARF1, BASP1, PSMA5, SQSTM1, RAB14, PGK1, USP5, RHOC, RPS11, TUBB4B, KRT16, DSG2, SF3B1, AHNAK2, OLA1, RPS19, ACTR2, TAGLN, RAB38, CAPNS1, SEPTIN8, ARF5, S100A14, RPL19, CSE1L, MIF, TUBB2A, UBA6, SLC7A5, PSME1, PPIB, PDLIM7, RPS20, HSPA4L, GBP6, G6PD, IST1, RPS25, ARPC4, NUDC, GOLGA2, CSRP1, IQGAP1, KLC1, HNRNPA1, CPNE1, RPL4, CTPS1, RPSA, SERPINB2, ARPC3, TOLLIP, BZW1, RPS28, HSP90AA1, PKP3, PSMC3, LRRC59, HNRNPH3, AP3S1, ANXA1, PDLIM4, MYH9, RAB11FIP1, ANXA2, LGALS3, EVPL, EIF5A, KIF5B, RPS14, BAG3, ARHGEF1, ARFGAP1, KRT5, DTX3L, ANXA7, HMX3, KRT15, RAB5C, ARL8B, OGFR, CSNK1A1, VCP, CAV1, ADRM1, OTUB1, TJP2, ANXA3, NIBAN2, AIMP1, TGM1, EIF4G1, CDC42, PRDX2, RPL31, SEC31A, ATL3, DSC3, RPL35A, ARF3, COPZ1, ARCN1, HNRNPR, PSMC5, PSMD2, CLIC4, RRAS, RPL11, FUBP1, ABCE1, AHSA1, CCT8, PPP1R12A, MYO1C, TUBB, OAS3, MYL6, FERMT1, ERO1A, SVIL, MARCKS, FARSB, RTCB, FLNB, FKBP5, RAB21, PSMD11, TLN1, PSMD12, EHD4, CDC37, EIF3G, SEC24B, S100P, DYNC1H1, VAPA, RNF114, PRDX6, SNX12, DHX15, S100A9, CAND1, HDLBP, PTBP1, RPS3, PICALM, KPNA3, S100A10, MYOF, KRT14, SACK1H, ARFIP1, AASDHPPT, DNM1L, GNB1, EGFR, IVL, IRF6, TPM4, RAB1B, NRBP1, PPA1, PFKP, GLTP, EEF1G, RPL7, H4C1, DSTN, BICD2, TPI1, PABPC1, CORO1C, FHL2, RPL34, DSP, EIF4H, PRDX1, SEPTIN9, SLC3A2, STRAP, SLC2A1, IGF2BP3, GANAB, RPL24, G3BP2, ARHGDIA, EIF2S2, DVL3, ELAVL1, ARPC4-TTLL3, RPL13, MT2A, GNAI2, TOM1, PAICS, TALDO1, XRCC5, SFN, DDX3X, S100A11, CCT4, PPP1R7, ACTC1, KRT13, RPS13, ITGB1, HSPA1A, RPS17, ARHGAP1, YWHAQ, SPRR1A, AK1, PPP2R1A, ATXN2L, CCT5, MAP2K2, LASP1, VCL, APOBEC3C, OXSR1, EEF1A1, TOM1L2, PELO, S100A16, PRDX5, HNRNPA3, RPL5, HNRNPL, HNRNPF, RPL8, RPL14, WDR77, FAM120A, CAPG, IDH1, CLIC1, YWHAE, EIF4B, APRT, RANBP1, WASHC2A, RPS16, MSN, RPS12, NPM1, MAP7D1, PYCARD, CTNND1, HSPA8, IPO5, RACK1, RPL18, CTNNA1, EFHD2, ECM1, CAV2, PLEC, SERBP1, KPNB1, RPS3A, RPL13A, ISG15, ACTR3, ARF6, RPL28, ACTN1, CAPZA1, CSDE1, HUWE1, GOLGB1, HSPH1, RAC1, PKM, MISP, RAB7A, SGTA, MARCKSL1, RAB11A, CLTC, ALDOA, RPS2, NCKAP1, PEA15, CCT7, FLII, CORO1B, RNH1, WASHC2C, KRT4, ESYT1, RPL23, NONO, CAPN2, CYB5R1, CAP1, SEC23A, RPL10, TAGLN2, EHD1, IL1RN, PRKAR2A, HSPA4, TUBA4A, RPL17-C18orf32, RAN, RPS23, NCCRP1, PFN1, OPTN, SERPINH1, GSTP1, LAD1, SPATS2L, RPS18, SULT2B1, VAMP3, SEPTIN7, CALR, RPL18A, HNRNPD, PDCD6IP, RPL27A, ADAR, TRIM16, HNRNPA0, PSMD3, CCT3, CHORDC1, DARS1, U2AF1, AARS1, EPS8L1, PDLIM5, RNPEP, ACTN4, PFKL, TTLL12, MAP7, UPP1, CAPZB, COPB1, ETHE1, VPS4B, G3BP1, CNN2, ANXA8L1, HNRNPC, RPL22, SRP19, GSN, ERP44, RPS9, IMPDH2, TMOD3, ZNF185, AP2B1, PSMC4, DBNL, S100A4, PDCD4, A2ML1, PPL, STIP1, FABP5, VARS1, PRKCI, ITGB4, EIF4A3, RPL15, ABI1, HNRNPH1, PHGDH, S100A13, HSP90B1, LGALS7, PPP1CB, DHX9, SHC1, PCBP1, PSMC2, TJP1, ACP1, DUOX1, DSG1, GSPT1, SEC24C, EIF5B, KRT19, CLTB, JUP, CALD1, WDR1, HMGA2, VASP, S100A2, KRT6A, PKP1, RPL6, UBAP2, TBC1D10B, HNRNPK, SRRM2, XRCC6, SMAP1, KRT6B, PGAM1, PLCD1, HSP90AB1, RPS8, S100A8, HNRNPU, GCN1, FASN, MAP2K1, USO1, CFL1, RPS4X, LRRC47, MMS19, COPA, FLG, ARPC1B, LRRFIP1
Column: tx3c00353_si_002.xlsx-TableS2-Unnamed_4

Genes (26): S100A16, RPL8, PKP1, ANXA2, ANXA1, TGM1, S100A10, S100A14, KRT5, PLEC, ITGB4, IVL, SERPINB2, ID1, RPS4X, HSPB1, HNRNPA2B1, DSP, AHNAK, PRDX1, RPSA, TAGLN2, JUP, S100A11, TRIM29, SPRR3
Column: tx3c00353_si_002.xlsx-TableS3-Table_S3_Relative_protein_amounts_in_envelope_and_soluble_fractions_Tabulated

Genes (26): ANXA2, GAPDH, KRT6A, S100A6, KRT4, HSPB1, KRT14, PKP1, SFN, KRT17, FLNB, KRT6B, LGALS7, KRT16, ID1, KRT13, PPL, ANXA1, S100A11, SPRR3, KRT5, DSP, JUP, S100A14, AHNAK, IVL
Column: tx3c00353_si_002.xlsx-TableS3-Unnamed_3

Genes (26): KRT5, SERPINB5, EEF2, KRT6A, KRT13, HSPB1, ANXA2, AHNAK, SFN, LGALS7, JUP, PKP1, S100A6, DSP, KRT4, GAPDH, FLNB, KRT17, MYH9, ANXA1, KRT6B, KRT14, IVL, ID1, KRT16, S100A11
Column: tx3c00353_si_002.xlsx-TableS3-Unnamed_6

Paper: PMC11110105
